Gene lists read by software from the paper's tables and supplementary files (Rummagene). Names were converted to human gene symbols, whatever the organism studied; row order is not kept.

Genes (6): CCL2, SERPINB2, CYP1B1, IL1B, PTGS2, CXCL8
Column: ehp.1104282.nxml--Gene
Caption: is potently induced by TCDD in both precursor and differentiated cells [see Supplemental Material, **Tables 1**]  Role of AhR in pro- and anti-inflammatory gene regulation in hMADS precursors and adipocytes: fold induction after treatment (mean ± SE)Precursor cellsCYP1B1IL1BIL8MCP1PAI2PTGS2IL1raAdipocytesGene expression was normalized by HPRT expression in undifferentiated cells and by TBP expression in adipocytes. *p < 0.05, For TCDD-treated or PCB-126–treated cells without versus with pretreatment with α-NF, by Mann–Whitney U-test.

Paper: PMC3339464
